Paper: PMC9438737
Source: Rummagene, which extracts columns of genes from supplementary tables. Genes are given as human symbols even where the study used another organism, and not in the table's order.

Column: NIHMS1827843-supplement-Figure_Legends_and_Tables_A1_A3.docx-0-Marker
Caption: and years of disease but did not find a significant contribution of these factors (**Table A3**)
Genes (6): CD14, CD19, NCAM1, PECAM1, PTPRC, S100A4

Column: NIHMS1827843-supplement-Figure_Legends_and_Tables_A1_A3.docx-1-Gene
Caption: and years of disease but did not find a significant contribution of these factors (**Table A3**)
Genes (6): CCL25, CXCL5, IL1B, NTS, OSM, S100A9

Column: NIHMS1827843-supplement-Tables_A4_A11.xlsx-Table_S5-Upstream_Regulator
Caption: and found that immune cell migration, inflammatory response, and autoimmunity pathways were significantly enriched (**Table A4**)
Genes (1331): A2M, ABCA1, ABCA4, ABCA7, ABCC1, ABCC4, ABCD1, ABCD2, ABCG1, ABL1, ABL2, ABRAXAS2, ACE2, ACKR2, ACTN4, ACVRL1, ADA, ADAM10, ADAM17, ADAMTS12, ADCY3, ADD3, ADGRF5, ADIPOQ, ADIPOR1, ADM2, ADORA2B, ADORA3, ADRB2, ADRB3, AGER, AGT, AHR, AIMP1, AIRE, AKT1, ALB, ALG1, ALK, ALOX5, AMBP, ANG, ANGPT2, ANGPTL4, ANKRD42, ANPEP, ANXA1, ANXA4, ANXA7, APC, APCS, APOA1, APOA2, APOE, APP, AQP11, AR, AREG, ARHGAP21, ARHGDIB, ARID1A, ARNT, ARNT2, ARRB1, ARRB2, ASCL2, ATF1, ATF2, ATF3, ATG16L1, ATG7, ATP8A2, AXL, B2M, B3GNT2, B4GALNT1, B4GALT1, B4GALT6, BACH1, BACH2, BAG2, BANF1, BATF, BAX, BCAP31, BCL11B, BCL2, BCL2L1, BCL2L11, BCL3, BCL6, BDNF, BGN, BHLHE40, BICD2, BID, BIRC3, BLVRA, BMP15, BMP6, BMP7, BMX, BPIFA1, BRAF, BRCC3, BRD2, BSCL2, BSG, BTC, BTG2, BTK, BTNL2, BTRC, C1QA, C1QL3, C1QTNF3, C3, C3AR1, C5, C5AR1, C5AR2, C6, C7, C9, C9orf72, CA1, CACNA1A, CALCA, CAMP, CAPN3, CARD11, CARD16, CARD18, CARD9, CARHSP1, CARM1, CASP1, CASP4, CASP8, CASR, CAT, CAV1, CBFA2T3, CBL, CBX5, CBX7, CCL11, CCL19, CCL2, CCL21, CCL22, CCL3, CCL3L3, CCL5, CCL7, CCN1, CCND1, CCNT1, CCR1, CCR2, CCR5, CCR6, CCRL2, CD14, CD200, CD200R1, CD209, CD244, CD247, CD28, CD300LF, CD33, CD36, CD38, CD3E, CD40, CD40LG, CD44, CD5, CD5L, CD69, CD82, CD86, CD8A, CDC42BPB, CDC73, CDCA7L, CDH1, CDH4, CDK5R1, CDKN1A, CDKN1B, CDKN2A, CDX1, CDX2, CEACAM5, CEBPA, CEBPB, CEBPD, CEBPE, CERK, CERS5, CFB, CFLAR, CFTR, CGAS, CHD1, CHGA, CHMP3, CHRNA7, CHUK, CIC, CIP2A, CISH, CITED2, CLC, CLEC10A, CLEC1B, CLEC2A, CLEC4E, CLEC4M, CLEC6A, CLEC7A, CLIC1, CLN3, CLSTN1, CMPK2, CMTM4, CMTM6, CNGA2, CNR2, CNTFR, COL18A1, COP1, CORT, CPTP, CRBN, CREB1, CREBBP, CRH, CRLF2, CRP, CRTC1, CRTC2, CRY1, CRY2, CSF1, CSF1R, CSF2, CSF3, CSF3R, CSGALNACT1, CSK, CTBP1, CTCF, CTLA4, CTNNB1, CTNND1, CTSB, CTSC, CTSE, CTSG, CTSV, CTSZ, CUX1, CUZD1, CX3CL1, CX3CR1, CXCL1, CXCL10, CXCL12, CXCL13, CXCL16, CXCL2, CXCL3, CXCL8, CXCR2, CXCR3, CXCR4, CYBB, CYBC1, CYLD, CYP27B1, CYP2E1, CYP7A1, CYP8B1, DACH1, DAGLA, DAPK1, DDIT3, DDR2, DDT, DEK, DEPTOR, DIO2, DIO3, DLG1, DMP1, DNMT3A, DOCK2, DOCK8, DPP4, DUOX1, DUSP1, DUSP14, DUSP4, DUSP5, DUSP6, DYSF, E2F1, EBF1, EBI3, ECSIT, EDN1, EDN2, EEF1A2, EFNA5, EGF, EGFR, EGLN1, EGLN3, EGR1, EGR2, EHF, EIF2AK4, EIF4E, EIF4EBP1, EIF4EBP2, ELANE, ELAVL1, ELF1, ELF3, ELK1, ELN, ELOVL5, ENG, ENPP7, ENTPD1, EOMES, EP300, EPHB1, ERBB2, ERBB3, ERC1, EREG, ERO1A, ESR1, ESR2, ESRRA, ESRRG, ETS1, ETS2, ETV1, ETV5, ETV6, EZH2, F12, F13A1, F2, F2R, F2RL1, F3, F7, FABP1, FABP2, FABP4, FANCC, FAS, FASLG, FASN, FAT1, FBN1, FBXO11, FBXO32, FBXO42, FCER1G, FCER2, FCGR1A, FCGR2A, FCGR2B, FCN1, FEM1A, FEV, FEZF1, FFAR1, FFAR3, FFAR4, FGF10, FGF18, FGF19, FGF2, FGF21, FGF23, FGF3, FGF7, FGFR1, FGFR2, FLI1, FLII, FLT3, FMO3, FN1, FOLR1, FOS, FOSL1, FOSL2, FOXA1, FOXA2, FOXA3, FOXL2, FOXO1, FOXO3, FOXO4, FOXP1, FSHR, FSTL1, FYN, FZD5, FZR1, G6PD, GABRA2, GAL3ST1, GALP, GAPDH, GATA2, GATA3, GATA4, GATA6, GATAD2A, GATAD2B, GCG, GCGR, GCK, GDF9, GDNF, GFPT1, GLI2, GNA13, GNA14, GNA15, GNAI2, GNAI3, GNAQ, GNAS, GNAZ, GNB1, GNB2, GNRH1, GPBAR1, GPD1, GPR84, GPS2, GPSM1, GPSM3, GPX1, GRB2, GRIN3A, GRIP1, GRP, GSDMD, GSR, GUSB, H3C14, HAND2, HAS2, HAX1, HBB, HBEGF, HBP1, HCAR1, HDAC1, HDAC11, HDAC2, HDAC3, HDLBP, HGF, HIC1, HIF1A, HK1, HLA-G, HLX, HMGB1, HMGB2, HMGN1, HMOX1, HNF1A, HNF1B, HNF4A, HNRNPA2B1, HNRNPAB, HNRNPK, HOOK3, HOXA10, HOXA3, HOXB5, HOXB9, HPSE, HRAS, HRG, HRH1, HRH3, HSP90B1, HSPA6, HSPA9, HSPB1, HSPD1, HSPG2, HTR7, HTRA1, HTT, ICAM1, ID2, ID3, IDH3B, IDO1, IFI16, IFI30, IFIH1, IFIT1, IFNA10, IFNA14, IFNA16, IFNA17, IFNA2, IFNA21, IFNA4, IFNA5, IFNA6, IFNA7, IFNA8, IFNAR1, IFNB1, IFNE, IFNG, IFNGR1, IFNK, IFNL1, IFNL3, IFNL4, IFNLR1, IFNW1, IGF1, IGF1R, IGF2, IGFBP3, IGHMBP2, IKBKB, IKBKE, IKBKG, IKZF1, IKZF3, IL10, IL10RA, IL10RB, IL11, IL11RA, IL12A, IL12B, IL13, IL15, IL17A, IL17C, IL17F, IL17RA, IL18, IL18R1, IL18RAP, IL1A, IL1B, IL1R1, IL1R2, IL1RAP, IL1RN, IL2, IL20RA, IL21, IL22, IL22RA1, IL23A, IL24, IL25, IL26, IL27, IL27RA, IL3, IL32, IL33, IL33R, IL36A, IL36B, IL36G, IL36R, IL36RN, IL37, IL4, IL4I1, IL4R, IL5, IL6, IL6R, IL7, INAVA, INHA, INHBA, INHBB, INS, INSIG1, INSR, IRAK1, IRAK2, IRAK3, IRAK4, IRF1, IRF2, IRF3, IRF4, IRF5, IRF6, IRF7, IRF8, IRF9, IRS1, IRS2, ISL1, ISX, ITGA1, ITGA3, ITGA4, ITGA9, ITGAM, ITGAV, ITGAX, ITGB1, ITGB2, ITGB3, ITIH1, ITK, ITPR2, ITPR3, JAG2, JAK1, JAK2, JAK3, JUN, JUNB, JUND, KAT2B, KCNE3, KCNJ6, KCNJ9, KDM1A, KIF17, KIT, KITLG, KLF11, KLF14, KLF15, KLF2, KLF3, KLF4, KLF6, KLK5, KLRB1, KLRC2, KLRD1, KNG1, KRAS, KRIT1, KRT14, KRT17, KSR2, L1CAM, L2HGDH, LAMA3, LAMA5, LAMP2, LAMTOR1, LAMTOR5, LAT2, LBP, LCN2, LDB1, LDLR, LECT2, LEP, LEPR, LGALS1, LGALS3, LGALS8, LGALS9, LGI1, LGR4, LGR5, LHCGR, LHX1, LIF, LILRA2, LILRA5, LILRB1, LILRB3, LILRB4, LIPC, LIPE, LIPG, LITAF, LMO2, LMO4, LONP1, LPAR1, LPAR2, LPAR5, LPIN1, LPL, LRBA, LRP1, LRP5, LRP6, LRPAP1, LTA, LTB4R, LTB4R2, LTF, LUC7L3, LY6E, LY96, LYN, LYZ, MACROH2A1, MAFB, MAML1, MAP2K1, MAP2K2, MAP2K3, MAP2K4, MAP2K6, MAP2K7, MAP3K1, MAP3K14, MAP3K20, MAP3K7, MAP3K8, MAP7, MAPK1, MAPK10, MAPK11, MAPK12, MAPK13, MAPK14, MAPK3, MAPK6, MAPK8, MAPK8IP1, MAPKAPK2, MAPKAPK3, MAPKBP1, MAPT, MARCO, MARK2, MATK, MAVS, MBD2, MCAT, MCOLN2, MDM2, MED25, MEF2C, MEFV, MEP1A, MERTK, MET, METRNL, MEX3A, MIF, MMP1, MMP2, MMP7, MMP8, MMP9, MOG, MOGAT1, MRC1, MRGPRX2, MRTFA, MRTFB, MSR1, MST1, MTA3, MTF1, MTMR4, MTOR, MTTP, MUC1, MUC2, MVP, MYB, MYBBP1A, MYC, MYD88, MYO1A, MYOC, MYRF, NAMPT, NBEAL2, NCF4, NCOA1, NCOA2, NCOR1, NCOR2, NCR1, NCR2, NCR3, NCSTN, NDFIP1, NDRG1, NEK6, NEK7, NEUROG1, NFAT5, NFATC1, NFATC2, NFE2L2, NFKB1, NFKB2, NFKBIA, NFKBIE, NFKBIZ, NGF, NKRF, NKX2-1, NKX2-3, NKX6-1, NKX6-2, NLRC4, NLRP10, NLRP12, NLRP3, NLRP7, NLRX1, NMU, NOD1, NOD2, NOS2, NOSTRIN, NOTCH1, NOX4, NPC1, NPC2, NPM1, NPPA, NPY, NQO1, NR0B1, NR0B2, NR1D1, NR1H2, NR1H3, NR1H4, NR1I2, NR1I3, NR2F2, NR3C1, NR3C2, NR4A1, NR4A2, NR5A1, NR5A2, NRAS, NRG1, NRIP1, NTHL1, NTN1, NTS, NUPR1, OCLN, OGA, OGG1, OLFM4, OLR1, OMP, ONECUT1, OPA1, OPRK1, OPRM1, ORM1, ORMDL3, OS9, OSCAR, OSM, OSMR, OSTM1, OSTN, P2RX4, P2RX7, P2RY2, PADI2, PAEP, PAF1, PAM, PANX1, PARG, PARK7, PARP1, PBX2, PBX4, PCBP2, PCK1, PCSK1, PDCD1, PDCD1LG2, PDCD4, PDE3B, PDE4B, PDE5A, PDGFB, PDGFD, PDK2, PDK4, PDLIM2, PDX1, PDZK1, PELI1, PELI2, PELI3, PELP1, PEX14, PF4, PGF, PGR, PIK3CD, PIK3CG, PIK3R1, PIK3R2, PIM3, PIMREG, PIN1, PKD1, PKNOX1, PLA2G2A, PLA2G2D, PLA2G2E, PLA2G4A, PLA2R1, PLAT, PLAU, PLAUR, PLCE1, PLG, PLK1, PLK2, PLK4, PLTP, PML, PNPLA2, PNPT1, POMC, PON2, POR, POU2F1, POU2F2, POU5F1, PPARA, PPARD, PPARG, PPARGC1A, PPIF, PPM1B, PPP1R3A, PPP2CA, PPP3CA, PPRC1, PPT1, PRAME, PRC1, PRDM1, PRDX6, PRF1, PRG3, PRKAA1, PRKAA2, PRKCA, PRKCD, PRKCI, PRKD1, PRKDC, PRL, PRMT7, PROC, PROK1, PRR13, PRSS8, PRTN3, PSEN1, PSEN2, PSMB11, PSMB8, PSMD4, PSTPIP2, PTAFR, PTEN, PTGER1, PTGER2, PTGER4, PTGES, PTGS1, PTGS2, PTH, PTMA, PTPA, PTPN11, PTPN2, PTPN22, PTPN3, PTPN6, PTPRC, PTPRE, PTPRJ, PTX3, PYCARD, RAB7B, RAB9A, RAC1, RAF1, RAP1B, RAPGEF3, RARA, RARB, RBP1, RBP4, RBPJ, RC3H1, RDH8, RDX, REL, RELA, RELB, RELN, REST, RET, RETNLB, RGS10, RHCG, RHO, RHOA, RIF1, RIGI, RIPK1, RIPK2, RLN2, RNASE1, RNASE2, RNASEH2A, RNF138, RNF216, RNF31, RNF40, ROCK2, RORA, RORC, RPL19, RPS6KA5, RPSA, RSL1D1, RUBCN, RUNX1, RUNX1T1, RXRA, RXRB, RYR2, S100A10, S100A4, S100A6, S100A7, S100A8, S100A9, S1PR2, SAA1, SAFB, SAMSN1, SASH1, SATB1, SCARB1, SCD, SCGB1A1, SCGB3A2, SDC4, SELE, SELP, SELPLG, SEMA7A, SERPINA1, SERPINE1, SERPINE2, SERPINF1, SETD1A, SETD7, SFRP1, SFRP4, SFTPA1, SFTPC, SFTPD, SGMS2, SH2B1, SIGIRR, SIGLEC7, SIGLEC9, SIK3, SIM1, SIRPA, SIRT1, SIRT3, SIRT6, SLC16A3, SLC25A13, SLC39A8, SLC4A1, SLC51A, SLC7A2, SLC9A1, SMAD3, SMAD4, SMAD7, SMAD9, SMARCA4, SMARCB1, SMPD1, SMTNL1, SNCA, SND1, SNX9, SOCS1, SOCS3, SOCS6, SOD1, SOST, SOX11, SOX7, SP1, SP100, SP110, SP3, SPACA6, SPDEF, SPHK1, SPI1, SPIB, SPP1, SRC, SREBF1, SSC5D, SSPN, SST, ST14, ST8SIA1, STAB1, STAP2, STAT1, STAT2, STAT3, STAT4, STAT5A, STAT5B, STAT6, STC1, STEAP3, STING1, STK40, STXBP1, STXBP2, SULT1E1, SUZ12, SYK, TAB1, TAB2, TAC1, TACR1, TAF4, TAF4B, TAF7L, TANK, TARDBP, TBK1, TBL1X, TBL1XR1, TBP, TBX5, TCF3, TCF7L2, TCIM, TCL1A, TDO2, TEAD1, TEK, TERT, TET2, TFAP2C, TFF1, TFRC, TGFB1, TGFB2, TGFB3, TGFBR2, TGIF1, TGM2, THBD, THBS1, THEM4, THPO, THRB, TICAM1, TICAM2, TIFA, TIMP1, TIRAP, TLR1, TLR10, TLR2, TLR3, TLR4, TLR5, TLR7, TLR8, TLR9, TNC, TNF, TNFAIP3, TNFAIP6, TNFAIP8, TNFRSF10B, TNFRSF12A, TNFRSF13C, TNFRSF18, TNFRSF1A, TNFRSF1B, TNFRSF25, TNFRSF4, TNFRSF8, TNFRSF9, TNFSF10, TNFSF11, TNFSF12, TNFSF13B, TNFSF14, TNFSF4, TNFSF9, TNIP1, TNNI3, TNPO2, TOMM22, TP53, TP63, TP73, TPR, TPSD1, TRADD, TRAF2, TRAF3, TRAF3IP2, TRAF6, TRAIP, TRAK2, TRAP1, TREM1, TREM2, TRG, TRIM24, TRIM28, TRIM38, TRPA1, TRPM2, TRPV1, TRPV4, TSC22D1, TSC22D3, TSHR, TSLP, TSSK3, TUBB3, TWIST1, TXN, TXNIP, TXNRD1, TYK2, TYMP, TYR, TYROBP, UBASH3A, UBD, UCN, UGCG, UHMK1, USF1, USP22, VAMP2, VASP, VCAN, VDR, VEGFA, VEGFB, VEGFD, VGLL3, VIM, VIP, VIPR1, VTN, WBP2, WDTC1, WNT3A, WNT5A, WNT7A, WT1, WWTR1, XDH, XIAP, YOD1, ZAP70, ZBP1, ZBTB16, ZBTB20, ZBTB32, ZBTB33, ZBTB7B, ZC3H12C, ZEB1, ZFP36, ZFPM1, ZNF106, ZNF184, ZNF281, ZNF384, ZNF580, ZNF746

Column: NIHMS1827843-supplement-Tables_A4_A11.xlsx-Table_S8-Unnamed_7
Caption: and found that immune cell migration, inflammatory response, and autoimmunity pathways were significantly enriched (**Table A4**)
Genes (12): ACSL6, CALHM6, CCR1, CD244, CXCL5, EDN3, FOXD1, IL18RAP, MMEL1, MST1, PLA2R1, SULT1A2

Column: NIHMS1827843-supplement-Tables_A4_A11.xlsx-Table_S9-Unnamed_3
Caption: and found that immune cell migration, inflammatory response, and autoimmunity pathways were significantly enriched (**Table A4**)
Genes (10): FCGR2A, GAL3ST2, IL2RA, IL7R, MST1, NOD2, NXPE1, PLA2R1, PLAU, SBNO2

Column: NIHMS1827843-supplement-Tables_A4_A11.xlsx-Table_S10-Unnamed_3
Caption: and found that immune cell migration, inflammatory response, and autoimmunity pathways were significantly enriched (**Table A4**)
Genes (24): CALHM6, CCL21, CCL7, CXCL5, FAP, FCAR, FCGR3A, GAL3ST2, GIPC2, IL2RA, IL7R, KPNA7, MMEL1, MST1, NOD2, NUPR1, NXPE4, PKLR, PLA2R1, PLAU, PPIF, SBNO2, STAT1, WNT2

Column: NIHMS1827843-supplement-Tables_A4_A11.xlsx-Table_S11-Unnamed_3
Caption: and found that immune cell migration, inflammatory response, and autoimmunity pathways were significantly enriched (**Table A4**)
Genes (34): ABCB5, CALHM6, CCL21, CCL7, CDH3, CXCL5, EDN3, FAP, FCAR, FCGR3A, FNDC1, GAL3ST2, IL18RAP, ITLN2, KPNA7, MMEL1, MST1, NOD2, PFKFB3, PKLR, PLA2R1, PLAU, PLB1, PPIF, PRDM1, REG4, SBNO2, SLC11A1, SLC19A3, STAT1, TNFSF11, TTYH3, UGT3A1, WNT2

Column: NIHMS1827843-supplement-Tables_A4_A11.xlsx-Table_S11-Unnamed_6
Caption: and found that immune cell migration, inflammatory response, and autoimmunity pathways were significantly enriched (**Table A4**)
Genes (8): CCL19, CD244, FCGR2A, GIPC2, IL2RA, IL36R, IL7R, NUPR1
